Paper: PMC4445837
Gene lists read by software from the paper's tables and supplementary files (Rummagene). Names were converted to human gene symbols, whatever the organism studied; row order is not kept.

Column: v1.xml-Table_2-Gene_symbol
Genes (9): CYP1A1, CYP1B1, CYP3A4, ESR1, PTGS1, PTGS2, RPL4, SDHA, TBP
